Paper: PMC6829296
Source: Rummagene, which extracts columns of genes from supplementary tables. Genes are given as human symbols even where the study used another organism, and not in the table's order.

Column: cmar-11-9175.nxml--Gene
Caption: Foster City, CA, USA with GAPDH as interal control. The primers are listed in **Table S1**  Primers for real-time PCRPKM2HIF1AHK2GLUT1GLUT4LDHAc-MycGAPDH
Genes (8): GAPDH, HIF1A, HK2, LDHA, MYC, PKM, SLC2A1, SLC2A4
